Source: Rummagene, which extracts columns of genes from supplementary tables. Genes are given as human symbols even where the study used another organism, and not in the table's order.

Genes (351): ABCC5 ABI3BP ABL1 ABRAXAS1 ACTR1A ACVR1B ADA2 AKT1 AKT2 ALK ANKRD49 APC AR ARAF ARHGDIG ARID1B ARID2 ASAH1 ASXL1 ATG4B ATM ATR ATRX AURKA AURKB AURKC AXIN1 AXIN2 BAP1 BCL2 BCL6 BCOR BCORL1 BCR BIRC3 BLM BNIPL BORCS8-MEF2B BRAF BRCA1 BRCA2 BRIP1 BRSK2 BTK BYSL C11orf65 C12orf43 C16orf86 CALR CARD11 CBL CBLB CCND1 CCND3 CCNE1 CCNL1 CD274 CDC73 CDH1 CDK12 CDK4 CDK6 CDKN2A CEBPA CHEK1 CHEK2 CIC CREBBP CRLF2 CSF1R CSF3R CSTF1 CTCF CTNNA1 CTNNB1 CUX1 CYLD DAXX DDR2 DERL3 DICER1 DNAH6 DNAJB2 DNAJC6 DNM2 DNMT3A DOT1L DRC12 DTYMK EED EGFR EGLN1 EMC3 ENKD1 EP300 EPAS1 EPHA5 ERBB2 ERBB3 ERBB4 ERG ESR1 ETFRF1 ETV6 EVI2A EXO1 EZH2 FANCA FANCD2 FANCD2OS FANCE FANCF FANCG FAS FBXO11 FBXW7 FGF4 FGF6 FGFR1 FGFR2 FGFR3 FGFR4 FH FLCN FLT3 FLT4 FRS2 FUBP1 GALNT12 GATA2 GATA3 GEN1 GNA11 GNAQ GNAS GREM1 GRIN2A H1-5 H2AC4 H2AC7 H3-3A H3-4 H3C11 H3C2 H3C4 H4C13 H4C2 HGF HMGXB3 HNF1A HPDL HRAS HSF5 HSP90AA1 HSPA4L ID3 IDH1 IDH2 IFI30 IGF1R IGL IKZF1 IKZF3 IL5 IL7R INHBA IRF4 JAK1 JAK2 JAK3 KAT6A KDM5C KDM6A KDR KEAP1 KHDC4 KIT KLC1 KLLN KMT2A KMT2B KMT2C KMT2D KRAS LETM1 LGALS9 LGALS9C LIMD2 LRP1B LRRC56 LTBP4 MAP2K1 MAP2K2 MAP2K4 MAP3K1 MAP3K14 MAP4K2 MAPK1 MCL1 MCRIP1 MDM2 MDM4 MED12 MEF2B MEN1 MET METTL23 MFSD11 MIEN1 MKRN2 MLH1 MMP11 MRE11 MRPS15 MRPS18C MSH2 MSH6 MTCL2 MTOR MUTYH MXRA7 MYCL NF1 NF2 NFKBIA NKX2-1 NKX2-2 NOTCH1 NOTCH2 NOTCH3 NPM1 NSD1 NSD2 NTRK1 NTRK2 NTRK3 OSMR PAFAH1B3 PALB2 PARD6A PAX5 PBRM1 PDE9A PDGFRA PDGFRB PDIA2 PHF6 PHF7 PHKG2 PIK3CA PIK3R1 PIK3R2 PIM1 PIP4K2B PKD1 PLCG1 PMS1 PMS2 POLD1 POLE PPM1D PPP1R27 PPP2R1A PRDM1 PRDM16 PRKAG1 PRKAR1A PRKDC PRSS1 PRSS21 PRUNE1 PTCH1 PTEN PTPRN2 PXMP2 RAC1 RAD21 RAD23A RAD50 RAD51 RAF1 RASGEF1A RB1 REEP5 REEP6 RET RHEB RHOA RIBC1 RIT1 RNF43 ROS1 RUNX1 SDHB SETBP1 SETD2 SF3B1 SH2D2A SLC13A2 SMARCB1 SMC1A SMC3 SMO SOCS5 SOX8 SOX9 SPIB SPRTN SRC SRP19 SRSF2 STAG2 STAT3 STK11 STRADA SUFU SUZ12 SYN1 TAL1 TAPBP TENT5C TET2 TGFBR2 TIMM8A TMEM108 TNFAIP3 TP53 TRB TSC1 TSC2 TSGA10 TSHR TSNARE1 TSPAN31 TUBA4B U2AF1 U2AF2 UBXN2B VCP VHL WT1 XPO1 XRCC3 XRN1 ZBTB22 ZNF217 ZNF276 ZNF496 ZNF598 ZPBP2 ZRSR2
Column: 41598_2025_96204_MOESM2_ESM.xlsx-LR6-ANN_GENE

Genes (506): ABCC5 ABL1 ABRAXAS1 ABT1 ACOXL ACSF2 ACTB ACTR1A ACVR1B ADA2 AGAP1 AIMP2 AKAP8L AKT1 AKT2 AKT3 ALK AMER1 ANKRD49 APC AR ARAF ARHGAP23 ARHGEF1 ARID1A ARID1B ARID2 ASAH1 ASXL1 ATG4B ATM ATP2A3 ATR AURKA AURKB AURKC AVL9 AXIN1 AXIN2 BCL2 BCL6 BCOR BCORL1 BCR BIRC3 BLM BNIPL BORCS8-MEF2B BRAF BRCA1 BRCA2 BRD9 BRIP1 BRSK2 BTK BYSL C10orf90 C11orf65 C12orf43 C16orf86 C2CD2 CA5B CACNA1C CACNB2 CALR CAMTA1 CAPZB CARD11 CBFA2T3 CBL CBLB CBLC CCND1 CCND3 CCNE1 CCNL1 CD151 CD226 CD79A CD79B CDC42BPB CDC73 CDH1 CDK12 CDK19 CDK4 CDK6 CDKN2A CEP112 CFAP43 CFAP74 CHAD CHEK1 CHEK2 CIC CLCN4 CLMB CNTNAP5 COL4A1 COL9A3 CREBBP CRLF2 CRLF3 CRTC1 CSDE1 CSF1R CSMD1 CTCF CTNNB1 CUX1 CXCR4 CYLD DCPH1 DDR2 DGKH DICER1 DLG1 DMD DNAH17 DNAH2 DNAH6 DNAH7 DNAJB2 DNAJC17 DNAJC6 DNM2 DNMT3A DOT1L DTNB DTYMK EED EEFSEC EFNA5 EGFLAM EGFR EGLN1 EMC3 ENKD1 EP300 EPAS1 EPB41L4A EPHA3 EPHA5 ERBB2 ERBB3 ERBB4 ERG ESR1 ETFRF1 ETV6 EVI2A EVPL EXO1 EYS EZH2 FAM107A FAM20A FAM3D FAM53B FAM89A FANCA FANCC FANCD2 FANCD2OS FANCE FANCF FANCG FAS FBXO11 FBXW7 FGD1 FGF4 FGF6 FGFR1 FGFR2 FGFR3 FGFR4 FH FIP1L1 FLCN FLT3 FLT4 FRS2 FSTL4 FUBP1 GALNT12 GALNT14 GAS2 GATA2 GATA3 GCHFR GEN1 GLUD1 GNA11 GNAQ GNAS GNG7 GOPC GPC5 GRIN2A H1-5 H2AC4 H2AC7 H3-3A H3-4 H3C11 H3C2 H3C4 H4C13 H4C2 HGF HMGXB3 HNF1A HNF1B HOXB13 HPDL HSP90AA1 HSPA4L ID3 IDH1 IDH2 IFI30 IGF1R IGFLR1 IKZF1 IKZF3 IL7R INHBA INTS4 IRF4 ITGB4 JAG2 JAK1 JAK2 JAK3 JUP KAT6A KBTBD2 KCNAB1 KCNK12 KCNN3 KDM5C KDM6A KDR KEAP1 KHDC4 KIT KLC1 KLHDC4 KMT2A KMT2B KMT2C KMT2D KRAS KRT13 LCP1 LCT LETM1 LGALS9 LIG3 LRP1B LRRFIP2 LTBP4 LTO1 MAD1L1 MAP2K1 MAP2K2 MAP2K4 MAP3K1 MAP3K14 MAP4K2 MAPK1 MAPKAP1 MCL1 MCM4 MCRIP1 MDM2 MDM4 MED12 MEF2B MEN1 MET METTL23 MFSD11 MIEN1 MITF MKRN2 MLH1 MLXIP MOK MPRIP MRE11 MRPS18C MSH2 MSH6 MT-ND1 MT-ND2 MTCL2 MTHFSD MTOR MUTYH MXRA7 MYCL MYO15A MYO9B NAALADL2 NECTIN1 NF1 NF2 NFE2L2 NFKBIA NLGN3 NOL4L NOTCH1 NOTCH2 NOTCH3 NPM1 NRAS NSD1 NSD2 NT5M NTF3 NTRK1 NTRK2 NTRK3 NUDT15 ORMDL3 OSMR P2RX2 PA2G4 PAFAH1B3 PAK3 PALB2 PARD6A PARVB PBRM1 PDGFRA PDGFRB PDPK1 PDX1 PHF6 PHKG2 PIK3CA PIK3R1 PIK3R2 PIM1 PITPNM2 PKP1 PLEKHB2 PMS1 PMS2 POLD1 POLE POLR2L PPM1D PPP1R27 PPP2R1A PRAC2 PRB2 PRDM1 PRDM16 PRKAG1 PRKAR1A PRKAR1B PRKDC PRKN PRMT8 PRPSAP2 PRSS1 PRSS21 PRUNE1 PSME4 PTCH1 PTEN PTPN11 PTPRN2 PXMP2 RAC1 RAD21 RAD23A RAD50 RAD51 RAF1 RASGEF1A RAVER2 RB1 REEP5 REEP6 RET RGS7BP RHBDD2 RHEB RHOA RIBC1 RIT1 RNF150 RNF43 ROBO1 ROR2 ROS1 RUNX1 SBNO2 SCAP SDHB SEMA6D SETBP1 SETD2 SF3B1 SGCD SH2B2 SH2D2A SHANK2 SIDT1 SIX1 SLC13A2 SLC22A3 SLC29A1 SLC35F5 SLC44A2 SLC6A18 SLC6A19 SLC7A7 SMAD4 SMARCA4 SMARCB1 SMC1A SMC3 SMC6 SMO SOCS5 SORCS1 SOX6 SOX9 SPATA32 SPIB SPOP SRC SRSF2 STAG2 STAT3 STIMATE STIMATE-MUSTN1 STK11 STT3A SUFU SUZ12 SYN1 TAL1 TBCB TBXAS1 TCF3 TERT TGFBR2 THSD7B TIMM8A TMCC1 TMEM108 TMEM161A TNFAIP3 TOX2 TP53 TPTE TRAF3 TRPC6 TSC1 TSC2 TSGA10 TSHR TSNARE1 TSPAN31 TSPAN4 TUBA4A TUBA4B U2AF1 U2AF1L4 U2AF2 UBXN2B UBXN6 UPK3B UQCC5 USE1 UTP23 VCAN VCP VHL WASHC5 WDR12 WIZ WSCD1 XPO1 XRCC2 XRCC3 XRN1 ZAR1L ZC3H12D ZFYVE21 ZFYVE28 ZKSCAN7 ZNF217 ZNF276 ZNF496 ZNF598 ZNF710 ZPBP2 ZRSR2 ZSCAN22
Column: 41598_2025_96204_MOESM2_ESM.xlsx-LR7-ANN_GENE

Genes (567): ABCC5 ABL1 ABRAXAS1 ABT1 ACOXL ACTA2 ACTG1 ACTR1A ACVR1 ACVR1B ADA2 ADAM29 ADAT3 AGPAT3 AHCY AIMP2 AKT1 AKT2 AKT3 ALDH3A2 ALK ANKFY1 ANKRD49 ANKRD55 AP3D1 APC AR ARAF ARHGEF17 ARID1A ARID1B ARID2 ASAH1 ASTN2 ASXL1 ATF7IP2 ATG4B ATM ATP11A ATP2A3 ATR ATRX AURKA AURKB AURKC AXIN1 AXIN2 BCAP29 BCAS4 BCL2 BCL2L14 BCL6 BCOR BCORL1 BCR BIRC3 BLK BLM BNIPL BORCS8-MEF2B BRAF BRCA1 BRCA2 BRIP1 BRSK2 BTK BYSL C11orf65 C12orf43 C16orf86 C1S CA5B CALR CAMTA1 CAPZB CARD11 CASR CAVIN2 CBL CBLB CBLC CCND1 CCND3 CCNE1 CCR1 CCR3 CD274 CD79B CDC34 CDC42BPB CDC73 CDH1 CDK12 CDK14 CDK4 CDKN2A CDNF CEP128 CFAP251 CFAP74 CFAP77 CHD6 CHEK1 CHEK2 CIC CLCN4 CNTNAP2 COL16A1 CREB5 CREBBP CRLF2 CRLF3 CRMP1 CRTAC1 CSF1R CSF3R CSNK1E CSTF1 CTCF CTNNA1 CTNNB1 CUX1 CXCR4 CYLD DAXX DCTN5 DDC DDR2 DGKH DICER1 DLG1 DMD DNAH6 DNAJB2 DNAJB6 DNAJC22 DNAJC6 DNM2 DNMT3A DOT1L DPP6 DTNB DTYMK EED EEF1D EEFSEC EGFR EGLN1 EMC3 ENKD1 EP300 EPAS1 EPHA3 EPHA5 ERBB2 ERBB3 ERBB4 ERC2 ERG ERICH6B ESR1 ESYT2 ETFRF1 ETV6 EVC EVPL EXO1 EZH2 FAM20A FAM20B FAM89A FANCA FANCC FANCD2 FANCD2OS FANCE FANCF FANCG FAS FBXL7 FBXO11 FBXW7 FGD1 FGF4 FGF6 FGFR1 FGFR2 FGFR3 FGFR4 FH FIP1L1 FLCN FLT3 FLT4 FOXL2 FOXL2NB FREM1 FRMPD4 FRS2 FSTL4 FUBP1 GAK GALNT12 GATA1 GATA2 GATA3 GEN1 GLIS3 GLP1R GNA11 GNAQ GNAS GNS GOPC GPT2 GRB2 GREM1 GRIK4 GRIN2A GRM5 GRM8 H1-5 H2AC4 H2AC7 H3-3A H3-4 H3C11 H3C2 H3C4 H4C13 H4C2 HELZ2 HGF HMGXB3 HNF1A HNF1B HOXB13 HPDL HRAS HSP90AA1 HSP90B1 HSPA4L ID3 IDH1 IDH2 IGF1R IGFLR1 IKZF1 IKZF3 IL7R INHBA IRF4 ITGB4 JAK1 JAK2 JAK3 JPH2 JUP KAT6A KCNAB1 KCNQ1 KDM5C KDM6A KDR KEAP1 KHDC4 KIAA1671 KIF1B KIT KLC1 KLF12 KLHL26 KLLN KMT2A KMT2B KMT2C KMT2D KRAS LAMB2 LARS2 LDLRAD4 LETM1 LGALS9 LHFPL3 LPCAT3 LRP1B LRP6 LRRC15 LRRC56 LRRFIP2 LSM4 LTBP4 LTO1 MAN1C1 MAP2K1 MAP2K2 MAP2K4 MAP3K1 MAP3K14 MAP4K2 MAPK1 MAPK8IP3 MAPT MARF1 MCL1 MCM4 MCRIP1 MDM2 MDM4 MED12 MEF2B MEN1 MET METTL23 MFSD11 MIEN1 MITF MKRN2 MLH1 MOK MPL MPRIP MRE11 MRPS15 MRPS18C MSH2 MSH6 MT-ND1 MT-ND2 MTCL2 MTHFSD MTMR8 MTOR MUC21 MUTYH MXRA7 MYCL MYO15A MYO15B MYRIP NAV2 NCF2 NDE1 NDUFA10 NEBL NECAP2 NECTIN1 NEGR1 NF1 NF2 NFE2L2 NFKBIA NFYC NOTCH1 NOTCH2 NOTCH3 NPM1 NSD1 NSD2 NTF3 NTRK1 NTRK2 NTRK3 NUDT3 NXPH2 OPRD1 OR6B2 ORMDL3 OSMR P2RX2 PA2G4 PAFAH1B3 PAK3 PALB2 PARD6A PATJ PATL1 PAX5 PBRM1 PCDH11X PDE4C PDE9A PDGFRA PDGFRB PDIA2 PDPK1 PHF6 PHKG2 PIK3CA PIK3R1 PIK3R2 PIM1 PIP4K2B PIP5K1B PKD1 PKP1 PLCG1 PLCH1 PLEKHB2 PLEKHJ1 PLXNA4 PMS1 PMS2 PNPLA3 POLD1 POLE PPM1D PPP1R27 PPP2R1A PRAC2 PRB2 PRDM1 PRDM16 PRKAR1A PRKCZ PRKDC PRKN PRSS1 PRSS21 PRUNE1 PTCH1 PTEN PTPN11 PTPRB PTPRJ PTPRK PTPRN2 PXMP2 RAB3A RAC1 RAD21 RAD50 RAD51 RAF1 RASA3 RASGEF1A RASGEF1C RAVER2 RB1 REEP5 REEP6 RET RGS7 RHBDD2 RHEB RHOA RHOBTB2 RIBC1 RIBC2 RIC3 RIT1 RNF150 RNF43 ROS1 RPS10-NUDT3 RUNX1 SBNO2 SCAMP4 SCAP SCG3 SDHB SDK1 SDK2 SETBP1 SETD2 SF3B1 SGCD SH2B2 SH2D2A SH3BP4 SHANK2 SIX1 SLC13A2 SLC16A7 SLC22A3 SLC30A6 SMAD2 SMAD4 SMARCA4 SMARCB1 SMC1A SMC1B SMC3 SMC6 SMG7 SMO SOCS5 SOWAHC SOX8 SOX9 SPATA32 SPIB SPOP SPTAN1 SRC SRSF2 ST3GAL2 STAG2 STAT3 STIMATE STIMATE-MUSTN1 STK11 STT3A SUFU SUZ12 SYN1 TAL1 TAPBP TCF3 TENM4 TENT5C TERT TET2 TGFA TGFBR2 TIGD5 TIMM8A TMED1 TMEM108 TNFAIP3 TNFRSF10B TNFRSF14 TP53 TPTE TRAF3 TSC1 TSC2 TSGA10 TSHR TSNARE1 TSPAN31 TSPAN4 TUBA4A TUBA4B TXLNA U2AF1 U2AF1L4 U2AF2 UBE3B UBXN2B UBXN6 UMODL1 UNC13A UQCC5 UST UTP23 UTY VCP VHL VOPP1 VSNL1 WDR59 WSCD1 WT1 XPO1 XRCC3 ZBTB22 ZFHX4 ZFYVE21 ZNF217 ZNF276 ZNF407 ZNF496 ZNF598 ZNRF2 ZPBP2 ZRSR2
Column: 41598_2025_96204_MOESM2_ESM.xlsx-LR9A-ANN_GENE

Genes (738): AARS2 ABCC5 ABI3BP ABL1 ABL2 ABRAXAS1 ACOXL ACTA2 ACTR1A ACVR1B ADA2 ADAT3 AGAP1 AGAP3 AGBL5 AGPAT3 AHCY AIMP2 AJAP1 AKT1 AKT2 AKT3 ALK ANGPTL5 ANKMY1 ANKRD49 AP3D1 APBB3 APC AR ARAF ARHGAP39 ARHGEF1 ARHGEF16 ARID1A ARID1B ARID2 ARRB1 ASAH1 ASXL1 ATG2B ATG4B ATM ATP10A ATP2A3 ATP4B ATR ATRX ATXN1L AURKA AURKB AURKC AXIN1 AXIN2 BAIAP2L1 BAP1 BBS5 BCL2 BCL6 BCLAF3 BCOR BCORL1 BCR BIRC3 BLM BNC2 BNIPL BORCS8-MEF2B BRAF BRCA1 BRCA2 BRI3 BRIP1 BTK BYSL C11orf65 C12orf43 C16orf86 C19orf81 C1orf21 C20orf203 C2CD2 C4orf46 C8orf58 CA5B CACNA1B CACNA1C CADM1 CALR CAMK2B CAMKMT CAMTA1 CAPRIN2 CAPZB CARD11 CAVIN2 CBL CBLB CCAR2 CCDC57 CCDC88C CCND1 CCND3 CCNE1 CCR1 CCR3 CD274 CD79A CD79B CD99 CDC42BPB CDC42EP4 CDC73 CDH1 CDH11 CDH4 CDK12 CDK4 CDK6 CDKN2A CEP126 CEP128 CERS2 CFAP46 CFAP74 CFAP77 CGNL1 CHD6 CHEK1 CHEK2 CHMP4B CHPF2 CHRM2 CHST11 CIC CLCN4 CLIP3 CLMB CMTM5 CNTNAP2 COL16A1 COL4A1 CREB5 CREBBP CRLF2 CRLF3 CSF1R CSF3R CTBP2 CTCF CTIF CTNNA1 CTNNB1 CTNNBIP1 CUX1 CXCR4 CYBA CYBC1 CYLD DAAM2 DAXX DCTN5 DDR1 DDR2 DENND2A DGKH DIAPH1 DICER1 DKK2 DLEC1 DLG1 DMD DNAH6 DNAI1 DNAJB2 DNAJB6 DNAJC22 DNAJC6 DNM2 DNMT3A DOCK9 DOT1L DPP10 DRC5 DTL DTNB DTYMK DUSP28 EED EEFSEC EGFR EGLN1 ELK3 EMC3 EMILIN1 ENKD1 ENPP6 EP300 EPAS1 EPHA3 EPHA5 ERBB2 ERBB3 ERBB4 ERG ERICH6B ESR1 ESYT2 ETFDH ETV4 ETV6 EVPL EXO1 EZH2 F10 FAM107A FAM20A FAM20C FAM3D FANCA FANCC FANCD2 FANCD2OS FANCE FANCG FARP1 FAS FBXO11 FBXW7 FGD1 FGF4 FGF6 FGFR1 FGFR2 FGFR3 FGFR4 FH FIP1L1 FLCN FLI1 FLT3 FLT4 FNDC3A FOXJ3 FOXL2 FOXL2NB FREY1 FRMD4A FRMD4B FRS2 FRZB FUBP1 GALNT12 GATA1 GATA2 GATA3 GEN1 GLP1R GNA11 GNAQ GNAS GOLGA3 GOPC GPT2 GREM1 GRID1 GRIN2A GRM8 GRTP1 GSTA4 H1-5 H2AC4 H2AC7 H3-3A H3-4 H3C11 H3C2 H3C4 H4C13 H4C2 HACD1 HAS1 HELLS HELZ2 HEXD HGF HILPDA HMGXB3 HNF1A HNF1B HOXA7 HOXB13 HPDL HRAS HS3ST4 HSDL2 HSP90AA1 HSP90B1 HSPA4L HTR6 ICMT ID3 IDH1 IDH2 IFT38 IGF1R IGFLR1 IKZF1 IKZF3 IL25 IL6R IL7R IMPG1 INHBA INPP5A INSR IRF4 IRS1 IST1 JAK1 JAK2 JAK3 JUP KAT6A KCNAB1 KCNQ1 KCTD20 KDM5C KDM6A KDR KEAP1 KHDC4 KHDRBS2 KHK KIF1A KIT KLC1 KLHL41 KLLN KMT2A KMT2B KMT2C KMT2D KRAS LAMA5 LARS2 LDLRAD3 LETM1 LGALS9 LILRA1 LILRB1 LMOD1 LRP1B LRRC56 LRRFIP2 LTBP4 LTO1 LUZP2 MAN2B2 MAP2K1 MAP2K2 MAP2K4 MAP3K1 MAP3K14 MAP4K2 MAPK1 MAPK8IP1 MAPK8IP3 MAPT MARF1 MARK2 MARVELD2 MATK MB21D2 MCL1 MCM4 MCRIP1 MDM2 MDM4 MED12 MEF2B MEIG1 MEN1 MET METTL23 MFSD11 MGAM MICAL3 MIEN1 MITF MKRN2 MLH1 MOB2 MOK MPL MPRIP MRE11 MRPL1 MRPS15 MRPS18C MSH2 MSH6 MTCL2 MTHFSD MTOR MTUS2 MUTYH MVD MXRA7 MYCL MYH6 MYO15A MYO1D MYO5B MYO9B MYRFL MYRIP NACC2 NCF2 NDE1 NDUFS8 NECAP2 NECTIN1 NF1 NF2 NFE2L2 NFKBIA NIF3L1 NKX2-2 NKX2-5 NOL7 NOTCH1 NOTCH2 NOTCH3 NPEPPS NPM1 NRARP NRAS NRG1 NSD1 NSD2 NSG2 NSUN7 NTRK1 NTRK2 NTRK3 NUDT3 OPCML ORMDL3 OSMR OST4 P2RX2 PA2G4 PABIR3 PAK3 PALB2 PARD6A PAX5 PBRM1 PCDH11X PCSK5 PDE4C PDE4D PDE9A PDGFRA PDGFRB PDIA2 PDLIM2 PDPK1 PDX1 PERM1 PHF6 PHF7 PHKG2 PID1 PIGP PIK3CA PIK3R1 PIK3R2 PIM1 PKP1 PLBD2 PLCG1 PLEKHB2 PLEKHJ1 PLEKHN1 PMS1 PMS2 PNPLA3 POLA2 POLD1 POLE POLR2F POLR3F PPIL3 PPM1D PPP1R27 PRAC2 PRB2 PRDM1 PRDM16 PRICKLE1 PRKAR1A PRKAR1B PRKDC PRKN PROSER2 PRR4 PRR5 PRSS1 PRSS21 PRUNE1 PRXL2A PTCH1 PTEN PTPN11 PTPRF PTPRG PTPRJ PTPRK PTPRN2 PTPRS PXMP2 R3HDM2 RAB3A RAC1 RAD17 RAD21 RAD50 RAD51 RAF1 RAPGEF1 RASA3 RASGEF1A RASGRF1 RAVER2 RB1 RBAK-RBAKDN RBBP8 RBBP9 REEP5 REEP6 RELL1 RET RFC1 RHEB RHOA RIBC1 RIBC2 RIT1 RNF111 RNF150 RNF152 RNF207 RNF43 RNPEPL1 ROS1 RPS10-NUDT3 RPS6KA2 RSF1 RSPO4 RUNX1 SAMD4A SBNO2 SCAMP4 SCAP SDC2 SDHB SDK1 SDK2 SDS SEC24A SETBP1 SETD2 SETDB1 SF3B1 SGCZ SGSM1 SH2B2 SH2D2A SH2D4B SH3BP4 SHANK1 SIRT5 SIX1 SLC12A9 SLC13A2 SLC16A7 SLC22A14 SLC22A3 SLC24A4 SLC25A26 SLC30A6 SLC35A4 SLC35F5 SLC38A10 SLC38A12 SLC39A11 SLC4A8 SLC7A7 SMAD2 SMAD4 SMARCA4 SMARCB1 SMARCD3 SMC1A SMC1B SMC3 SMC6 SMG7 SMO SNRNP40 SNRNP70 SNTA1 SOCS5 SORBS3 SORCS2 SOWAHC SOX1 SOX10 SOX17 SOX8 SOX9 SPATA13 SPATA32 SPIB SPON2 SPTAN1 SRC SRSF2 SS18L1 ST3GAL2 ST8SIA1 STAG2 STAT3 STIMATE STIMATE-MUSTN1 STK11 STT3A SUFU SUN5 SUPT4H1 SUZ12 SVOP SYN1 SYNDIG1 SYT10 SYT3 TAFA1 TAL1 TAPBP TAS2R14 TBXAS1 TCF20 TCF3 TCIRG1 TENT5C TERF2 TERT TESK2 TET2 TFCP2L1 TGFBR2 TGM2 THAP8 TIMM8A TLN2 TMEM108 TMEM151B TNFAIP3 TNFRSF14 TOE1 TOLLIP TP53 TP73 TPM2 TPTE TRAF3 TSC1 TSC2 TSGA10 TSHR TSNARE1 TSPAN12 TSPAN31 TSPAN4 TTC7B TTLL10 TUBA4A TUBA4B U2AF1 U2AF1L4 U2AF2 UBE2E1 UBE3B UBTD1 UBXN2B UBXN6 UFD1 UPK3B UQCC5 USE1 USH2A USP43 UTP23 UTY VCP VHL VIPR2 VPS50 VSNL1 VWA3B WDPCP WSCD1 WT1 XPO1 XRCC2 XRCC3 XXYLT1 YWHAH ZBTB22 ZBTB32 ZCCHC14 ZDHHC14 ZEB2 ZFHX4 ZFYVE21 ZNF217 ZNF276 ZNF496 ZNF598 ZNF721 ZNF821 ZNF875 ZNF91 ZPBP2 ZRSR2 ZSCAN22
Column: 41598_2025_96204_MOESM2_ESM.xlsx-LR9B-ANN_GENE

Genes (629): ABCC5 ABL1 ABL2 ABRAXAS1 ACAA1 ACTA2 ACTR1A ACVR1B ADA2 ADAM8 ADAMTSL1 ADAT3 ADCY5 ADGRD1 ADGRD2 ADGRV1 AGPAT3 AIMP2 AKT1 AKT2 AKT3 ALK AMBRA1 ANK1 ANKRD49 ANO2 ANTXR1 AP1M2 APC APOL3 AR ARAF ARHGAP6 ARHGEF1 ARHGEF17 ARID1B ARID2 ARRB1 ASAH1 ASIC2 ASXL1 ATG4B ATM ATP10A ATP11A ATP2A3 ATP7B ATR ATRX AURKA AURKB AURKC AXIN1 AXIN2 BAP1 BCAS4 BCKDHA BCL6 BCOR BCORL1 BCR BIRC3 BLM BNIPL BORCS8-MEF2B BPI BPIFB1 BRAF BRCA1 BRCA2 BRIP1 BTK BYSL C11orf65 C12orf43 C16orf86 C1D C2orf42 CA5B CACNA1B CACNA1C CACNA1H CADM1 CALR CAMTA1 CAPZB CARD11 CAVIN2 CBL CBLB CBLC CBS CCND1 CCND3 CCNE1 CCNL1 CD274 CD79A CD79B CDC73 CDH1 CDH20 CDK12 CDK4 CDKAL1 CDKN2A CELF6 CENPA CEP170B CFAP77 CHEK1 CHEK2 CIC CLCN4 CLDN10 CLEC16A CLIP3 CNOT10 CNOT7 CNTNAP2 COL16A1 CPA3 CREB5 CREBBP CRLF2 CRLF3 CRMP1 CSF1R CSF3R CSMD3 CTCF CTNNA1 CTNNB1 CUBN CUL7 CUX1 CYLD CYSTM1 DAB1 DAXX DCAF4 DCC DDR2 DENND2A DERL3 DESI1 DGKH DHRSX DICER1 DLEC1 DLG1 DMD DNAH1 DNAH6 DNAJB2 DNAJB6 DNAJC22 DNAJC6 DNM2 DNMT3A DOCK2 DOT1L DSCAM DTL DTNB DTYMK EED EEFSEC EFCAB6 EGFR EGLN1 EIF3A ELMOD3 EMC3 ENKD1 EP300 EPAS1 EPHA3 EPHA5 ERBB2 ERBB3 ERBB4 ERG ERI3 ESR1 ESRRG ESYT2 ETV6 EVA1C EVC EVI2A EVPL EXO1 EYS EZH2 FAM217A FAM81A FANCA FANCD2 FANCD2OS FANCG FAS FBLN1 FBXO11 FBXW7 FGD1 FGF4 FGF6 FGFR1 FGFR2 FGFR3 FGFR4 FH FIBCD1 FIP1L1 FKBP6 FLCN FLT3 FLT4 FNIP1 FRS2 FUBP1 GALNT12 GATA1 GATA2 GATA3 GEN1 GLP1R GNA11 GNAQ GNAS GOLGA3 GOPC GPC5 GPR107 GREB1 GREM1 GRIA1 GRIN2A H1-5 H2AC4 H2AC7 H3-3A H3-4 H3C11 H3C2 H3C4 H4C13 H4C2 HELLS HGF HIBCH HMGXB3 HNF1A HNF1B HPDL HRAS HSP90AA1 HSP90B1 HSPA4L HSPB6 HTR3C ID3 IDE IDH1 IDH2 IFI30 IGF1R IGFLR1 IKZF1 IKZF3 IL7R INHBA INSYN2B IRF4 JAK1 JAK2 JAK3 JUP KAT6A KCNAB1 KCNQ1 KDM5C KDM6A KDR KEAP1 KHDC4 KHDRBS2 KIT KLC4 KLHL1 KMT2A KMT2B KMT2C KMT2D KRAS L3MBTL3 LARS2 LEKR1 LETM1 LGALS9 LGALS9B LILRA1 LILRB1 LPP LRP1B LRP5 LRPAP1 LRRC56 LRRFIP2 LTBP4 LTO1 MACROD1 MAP2K1 MAP2K2 MAP2K4 MAP3K1 MAP3K14 MAP4K2 MAPK1 MAPK8IP3 MARF1 MAST3 MCL1 MCM4 MCRIP1 MCU MDM2 MDM4 MECR MED12 MEF2B MEN1 MET METTL23 MFSD11 MIEN1 MIMS2 MITF MKRN2 MLH1 MPRIP MRE11 MRPL2 MRPS18C MSH2 MSH6 MT-ATP6 MT-CO3 MT-CYB MT-ND1 MT-ND2 MT-ND3 MT-ND4 MT-ND4L MT-ND5 MT-ND6 MTCL2 MTHFSD MTOR MUTYH MXRA7 MYCL MYCN MYD88 MYO15A MYO15B N4BP2L1 NAA30 NALF2 NDE1 NECAB2 NECAP2 NECTIN1 NEK6 NF1 NF2 NFE2L2 NFKBIA NKD1 NKX2-1 NKX2-2 NLGN3 NLRP5 NOTCH1 NOTCH2 NOTCH3 NOXO1 NPM1 NQO2 NSD1 NSD2 NSMCE2 NTF3 NTRK1 NTRK2 NTRK3 NUF2 OCA2 ORMDL3 OSMR OTUD7A P4HA2 PA2G4 PAFAH1B3 PAK3 PALB2 PALM2AKAP2 PARD6A PARVB PAX5 PBRM1 PCDH11X PCDH15 PDE4C PDE9A PDGFRA PDGFRB PDIA2 PDIA5 PDLIM4 PDPK1 PHACTR3 PHF6 PHKG2 PIGP PIK3CA PIK3R1 PIK3R2 PIM1 PLCG1 PLEKHB2 PLEKHJ1 PMS1 PMS2 PNPLA3 POLD1 POLE POLR2F PPCDC PPM1D PPP1R27 PRB2 PRDM1 PRDM12 PRDM16 PRKAR1A PRKCH PRKDC PRKN PRMT2 PROSER3 PRR14L PRSS1 PRSS21 PRUNE1 PTCH1 PTEN PTPN11 PTPN9 PTPRJ PTPRK PTPRN2 PXMP2 RAB11FIP5 RAB3A RAC1 RAD21 RAD23A RAD50 RAD51 RAF1 RASGEF1A RB1 RBMS3 REEP5 REEP6 RET RFC1 RFLNA RHEB RHOA RIBC1 RIBC2 RIT1 RNF150 RNF43 ROS1 RRP12 RSF1 RSRC1 RUNX1 SAMD3 SCAMP4 SCAP SDHB SEMA5B SETBP1 SETD2 SF3B1 SFMBT2 SFSWAP SH2B2 SH2D2A SIX1 SLC13A2 SLC16A7 SLC25A26 SLC30A6 SLC7A7 SLC9B2 SLMAP SMAD2 SMAD4 SMARCA4 SMARCAL1 SMARCB1 SMC1A SMC1B SMC3 SMC6 SMO SNRNP40 SNTA1 SOCS5 SOHLH1 SORCS1 SORCS2 SORCS3 SOWAHC SOX1 SOX10 SOX17 SOX8 SPATA32 SPIB SPOP SPRN SRC SRSF2 STAG2 STAT3 STK11 STPG1 STT3A SUFU SULF2 SUZ12 SYN1 TACC1 TAL1 TAPBP TBL3 TCF3 TCP11 TENT5C TERT TET2 TFDP1 TGFA TGFBR2 THAP8 TIA1 TIMM8A TLN2 TMEM108 TMEM178A TMTC4 TNFAIP3 TNRC18 TNS3 TP53 TP53TG3C TPST1 TPTE TRAF3 TRPS1 TSC1 TSC2 TSGA10 TSHR TSNARE1 TSPAN31 TSPAN4 TTC7B TTLL1 TTYH1 TUBA4A TUBA4B U2AF1 U2AF1L4 U2AF2 UBE2E2 UBE3B UBXN2B UBXN6 UPK3B UQCC5 UTP23 VAT1L VAV3 VCP VHL VIPR2 VPS36 VPS37A VWA3B WARS2 WBP1L WDR18 WDR35 WSCD1 XPO1 XRCC2 XRCC3 XRN1 XYLT1 ZAR1L ZBTB22 ZBTB7A ZFHX4 ZFYVE21 ZMIZ1 ZNF276 ZNF496 ZNF598 ZPBP2 ZRSR2 ZSCAN22
Column: 41598_2025_96204_MOESM2_ESM.xlsx-LR10A-ANN_GENE

Genes (594): ABCC5 ABI3BP ABL1 ABRAXAS1 ACAA1 ACLY ACTR1A ACVR1B ADA2 ADAM12 ADAT3 ADRM1 AGAP1 AGPAT3 AIMP2 AKT1 AKT2 AKT3 ALCAM ALDH3A2 ALG5 ALK ANKRD49 ANO2 APC AR ARAF ARF3 ARHGEF1 ARID1A ARID1B ARID2 ASAH1 ASXL1 ATF6 ATG4B ATM ATP2A3 ATP4B ATP5F1E ATR ATRX AUH AURKA AURKB AURKC AXIN1 AXIN2 BAP1 BCAR1 BCAS3 BCL2 BCL6 BCOR BCORL1 BCR BIRC3 BLM BMP8B BNIPL BORCS8-MEF2B BRAF BRCA1 BRCA2 BRIP1 BTK BYSL C11orf65 C12orf43 C16orf86 C2CD2 C2orf42 CACNA1B CACNA1E CADM1 CALR CAMK2B CAMTA1 CAPZB CARD11 CASP2 CAVIN2 CBL CBLB CCDC60 CCND1 CCND3 CCNE1 CD209 CD274 CD79A CD79B CDC42BPB CDC73 CDH1 CDH10 CDH11 CDH4 CDK12 CDK4 CEBPA CFAP77 CHEK1 CHST11 CIC CLCN4 CLMB CNTNAP2 COL15A1 COMMD10 CREB5 CREBBP CRLF2 CRLF3 CRMP1 CRTC1 CSF1R CSF3R CSMD2 CTCF CTNNA1 CUBN CUX1 CXCR4 CYLD DAXX DDR2 DERL3 DGKH DHPS DICER1 DLG1 DMD DNAH1 DNAH2 DNAH6 DNAJB2 DNAJC22 DNAJC25 DNAJC25-GNG10 DNAJC6 DNM2 DNMT3A DOT1L DTL DTNB DTYMK EED EEFSEC EGFR EGLN1 EIF5 ELL EMC3 ENKD1 EP300 EPAS1 EPHA3 EPHA5 EPHB1 ERBB2 ERBB3 ERBB4 ERG ESR1 ESYT2 ETV6 EVA1A EVPL EXO1 EZH2 FAM107A FAM186A FAM3D FANCA FANCC FANCD2 FANCD2OS FANCE FANCG FARP1 FARSA FAS FBXO11 FBXW7 FGD1 FGF4 FGF6 FGFR1 FGFR2 FGFR3 FGFR4 FH FIP1L1 FKBP15 FLCN FLNB FLT3 FLT4 FNDC1 FNDC3B FRS2 FUBP1 GALNT12 GATA1 GATA2 GATA3 GEN1 GFRA1 GJC3 GLI2 GNA11 GNAQ GNAS GNG10 GOLGA3 GOPC GPC6 GPM6A GPR149 GPR26 GREM1 GRID1 GRIN2A GRM8 H1-5 H2AC4 H2AC7 H3-3A H3-4 H3C11 H3C2 H3C4 H4C13 H4C2 HAS1 HERC1 HGF HILPDA HIVEP3 HMGXB3 HNF1A HNF1B HPCAL1 HPDL HS6ST1 HSP90AA1 HSP90AB1 HSP90B1 HSPA4L HSPH1 HYAL1 HYAL3 ID3 IDH1 IDH2 IFI30 IFRD2 IGF1R IGFLR1 IKZF1 IKZF3 IL36G IL7R IMPA2 ING5 INHBA IRF4 JAK1 JAK2 JAK3 JUP KAT6A KCNAB1 KCNH1 KCNK5 KCNQ1 KCNT1 KCTD13 KCTD2 KDM5C KDM6A KDR KEAP1 KHDC4 KIT KMT2A KMT2B KMT2C KMT2D KRAS KY LAMA5 LCP1 LETM1 LGALS9 LGALS9B LOXL2 LRP1B LRRFIP2 LSM4 LTBP4 LTO1 MACROD1 MAP2K1 MAP2K2 MAP2K4 MAP3K1 MAP3K14 MAP3K3 MAP4K2 MAPK1 MAPK15 MAPK8IP3 MARF1 MATK MCL1 MCM4 MCRIP1 MDM2 MDM4 MED12 MEF2B MEN1 MET METTL23 MFSD11 MIEN1 MIMS2 MLH1 MPRIP MRE11 MROH9 MRPS18C MSH2 MSH6 MSLN MT-ATP6 MT-ATP8 MT-CO2 MT-CO3 MT-CYB MT-ND1 MT-ND2 MT-ND3 MT-ND4 MT-ND4L MT-ND5 MT-ND6 MTCL2 MTHFSD MTOR MUC2 MUTYH MXRA7 MYCL MYD88 MYO15A MYO15B MYOM2 MYRFL MYT1L NDE1 NDUFA3 NEBL NECAP2 NECTIN1 NF1 NF2 NFE2L2 NFKBIE NKX2-1 NKX2-2 NLGN3 NODAL NOTCH1 NOTCH2 NOTCH3 NPM1 NRG1 NSD1 NSD2 NSG2 NTF3 NTRK1 NTRK2 NTRK3 ORMDL3 OSMR OTUB1 OXCT2 PA2G4 PAFAH1B3 PAK3 PALB2 PARD6A PARVB PBRM1 PCDH11X PDE4C PDE9A PDGFRA PDGFRB PDIA2 PDPK1 PDSS2 PERM1 PHACTR2 PHACTR3 PHF6 PHKG2 PIK3CA PIK3R1 PIK3R2 PIM1 PLCG1 PLEKHA6 PLEKHB2 PLEKHJ1 PLEKHN1 PMS1 PMS2 POFUT3 POLD1 POLE POLR2F POLR3F PPP1R27 PPP2R1A PRB2 PRDM1 PRDM16 PRKAA2 PRKAR1A PRKDC PRKN PRSS1 PRSS21 PRUNE1 PTCH1 PTEN PTPN11 PTPRJ PTPRK PTPRN2 PXMP2 RAB22A RAB3A RAC1 RAD21 RAD50 RAD51 RAF1 RASGEF1A RB1 RBBP9 REEP5 REEP6 RERG RET RGMB RGS6 RHEB RHOA RIBC1 RIBC2 RIT1 RNASEL RNF150 RNF43 ROS1 RSF1 RUNX1 SCAMP4 SCAP SDC2 SDHB SDK2 SERPINA12 SETBP1 SETD2 SF3B1 SH2B2 SH2D2A SH3BP4 SHISA9 SIX1 SLC13A2 SLC16A7 SLC25A21 SLC30A6 SLC31A1 SLC35B2 SLC39A11 SLC4A5 SLC7A7 SMAD2 SMAD4 SMARCA4 SMARCB1 SMC1A SMC1B SMC3 SMC6 SMO SNAP91 SNRNP200 SOCS5 SOD2 SOWAHC SOX1 SOX10 SOX8 SPATA32 SPIB SPOP SRC SRSF2 STAG2 STAT3 STK11 STT3A STXBP5L SUFU SUZ12 SYN1 SYT2 TAL1 TAPBP TARS3 TBX5 TCF3 TEKT4 TENT5C TERT TET2 TFPT TGFBR2 THAP8 TIMM8A TMEM108 TNFAIP3 TNFSF9 TP53 TPTE TRAF3 TRIM4 TRPS1 TSC1 TSC2 TSGA10 TSHR TSNARE1 TSPAN31 TSPAN4 TUBA4A TUBA4B TUBB1 TULP4 U2AF1 U2AF1L4 U2AF2 UBR3 UBXN2B UPK3B UQCC5 USP32 USP40 USP43 UTP23 VCP VDR VIPR2 VSNL1 WASHC4 WSCD1 WTAP XPO1 XRCC3 XRN1 ZAR1L ZBTB22 ZCCHC14 ZFHX4 ZFYVE21 ZNF217 ZNF274 ZNF276 ZNF496 ZNF598 ZNF665 ZPBP2 ZRSR2 ZSCAN22
Column: 41598_2025_96204_MOESM2_ESM.xlsx-LR10B-ANN_GENE

Paper: PMC11978853 (part 6 of 10)
